Paper: PMC12553192
Source: Rummagene, which extracts columns of genes from supplementary tables. Genes are given as human symbols even where the study used another organism, and not in the table's order.

Column: 12935_2025_3910_MOESM1_ESM.docx-4-Target_name
Genes (16): CBL FCGR2A HCST HSP90B1 KLRK1 LCP2 LRP1 MICB PLAT PLAU PLCG1 PTX3 SERPINE1 ULBP2 VTN ZAP70

Column: 12935_2025_3910_MOESM1_ESM.docx-4-Target_name_1
Genes (16): CBL CLEC2D FCGR2A HCST HSP90B1 HSPB8 KLRK1 LCP2 LRP1 MICB PLAT PLCG1 PTX3 SERPINE1 ULBP2 ZAP70

Column: 12935_2025_3910_MOESM1_ESM.docx-4-Target_name_2
Genes (16): CBL FCGR2A HCST HSP90B1 KLRK1 LCP2 LRP1 PLAT PLAU PLCG1 PTX3 SERPINE1 TCL1A ULBP2 VTN ZAP70
